Paper: PMC4292908
Gene lists read by software from the paper's tables and supplementary files (Rummagene). Names were converted to human gene symbols, whatever the organism studied; row order is not kept.

Column: v1.xml-Table_1-GeneName
Genes (15): ITGA1 ITGB4 ITGB1 ITGA6 CTSZ STAT3 CD14 CTSD LBP HSPB1 HSPD1 CTSB ITGA3 CD68 ITGAM

Column: v1.xml-Table_2-GeneName
Genes (9): LAMB1 LAMC1 LAMA1 LAMB2 LAMA3 LAMA2 LAMB3 LAMA4 LAMA5

Column: v1.xml-Table_3-GeneName
Genes (30): LGALS1 AGRN FBLN2 SPP1 ADIPOQ PRG2 LGALS3BP BGN FBN1 VWA1 TGFBI POSTN LGALS3 NID1 PRELP EMILIN1 OGN MGP FNDC1 NID2 HSPG2 FBLN5 FBLN1 DCN DPT LUM TNXB EFEMP1 TNC FN1

Column: v1.xml-Table_4-GeneName
Genes (17): COL3A1 COL1A2 COL6A6 COL14A1 COL6A2 COL1A1 COL15A1 COL17A1 COL4A1 COL7A1 COL6A1 COL18A1 COL5A1 COL4A2 COL6A3 COL5A2 COL12A1
